Paper: PMC9412194
Gene lists read by software from the paper's tables and supplementary files (Rummagene). Names were converted to human gene symbols, whatever the organism studied; row order is not kept.

Column: Table1.XLSX-Sheet1-Table_S1_Identifing_91_prognostic-related_genes_using_the_TCGA_dataset_in_GBM
Caption: Click here for additional data file
Genes (87): ABCB7 ADTRP AGBL4 ATF7IP CAMK4 CDC73 CELF6 CERCAM COMMD2 CORO2A CRLS1 CSTA CTPS2 DDX20 DLGAP1 DMTN DNAJA4 ELAPOR1 FAM76B GABRD GPR21 GPRASP3 GRN HEXB HNRNPA1 HPCAL1 HSPA5 HSPB1 HSPBAP1 IGFBP2 IKBIP IQSEC2 ITGA5 ITPKA KDELR2 KLHL13 MAPRE3 MARCKS MCTP1 MPO MYO15A NAGPA NBPF20 NDEL1 NELL1 NRXN3 OLFM1 PAK1 PELI3 PKD2L1 PLCH1 PM20D2 POLR1E PRKAR2B PRMT8 PRNP PRRG3 PTPRN PTPRN2 PTX3 RAB11FIP5 RELL2 RGS4 RHBDD2 SETDB1 SH2D5 SIL1 SLC39A10 SMAD4 SRBD1 SREBF2 STEAP2 STX1A SYNDIG1L TCF12 TENM2 TNNC2 TOLLIP TWSG1 USP3 YWHAG ZCCHC12 ZKSCAN4 ZNF431 ZNF639 ZNF678 ZNF823
